Paper: PMC5855551
Gene lists read by software from the paper's tables and supplementary files (Rummagene). Names were converted to human gene symbols, whatever the organism studied; row order is not kept.

Column: ijms-19-00329.nxml--Name
Caption: fold changes, gene ontology (GO) processes and false discovery rate (FDR) were reported in **Table 1**  Gene expression levels, fold changes, gene ontology (GO) and false discovery rate (FDR) of differentially expressed genes in human gingival mesenchymal stem cells (hGMSCs), poly-(lactide) (3D-PLA) scaffold + hGMSCs and 3D-PLA + conditioned medium (CM) + hGMSCsASF1ABCAP29BMP2KDHRS3FAM20CFHL2GDF5HDAC7ID3INTUPDLIM7PEX7RHOARPL38SFRP1SIX2SMAD1SNAI1SOX9TMEM64TOB2
Genes (21): PEX7, RPL38, TMEM64, SFRP1, TOB2, FHL2, FAM20C, SOX9, SNAI1, PDLIM7, INTU, BMP2K, GDF5, ASF1A, RHOA, SIX2, SMAD1, ID3, HDAC7, BCAP29, DHRS3
